Paper: PMC12301935
Gene lists read by software from the paper's tables and supplementary files (Rummagene). Names were converted to human gene symbols, whatever the organism studied; row order is not kept.

Column: FBA2-7-e70025-s005.xlsx-Sheet1-genes_of_the_ML_score
Genes (23): ACTN4 CBX4 CD44 CD81 CNN3 EZR FGFR1 FHL2 IMP3 KEAP1 MDK MGP MMP2 MYH9 PCOLCE PLAAT3 PLOD2 PRAME PRRX1 PTEN RAB22A SPARC ZEB1
